Paper: PMC10600341
Source: Rummagene, which extracts columns of genes from supplementary tables. Genes are given as human symbols even where the study used another organism, and not in the table's order.

Column: 41467_2023_42259_MOESM7_ESM.xlsx-Description-DEGs_of_scRNA-seq_at_E15_5_related_to_Figure_5
Caption: a Overlaid UMAP representation of scRNA-seq transcriptomes is shown for DDX**4**  Supplementary Data 4
Genes (7): C9, C4A, C2, C3, C5, C7, C6

Column: 41467_2023_42259_MOESM8_ESM.xlsx-Description-DEGs_of_scRNA-seq_at_E18_5_related_to_Figure_6
Caption: data of germ cells from control and homozygous Stra8 ΔLXCXE /ΔLXCXE-3xFH-P2A-GFP knock-in ovaries at E14.**5**  Supplementary Data 5
Genes (6): C5, C3, C6, C7, C4A, C2

Column: 41467_2023_42259_MOESM5_ESM.xlsx-Description-Unnamed_1
Caption: Stra8-null mice were separated into 11 clusters at E14.5 (Supplementary Fig. 5a–c; Supplementary Data **2**)  Supplementary Data 2
Genes (8): C2, C4A, C7, C3, C6, C9, C12orf57, C5
